Paper: PMC12137164
Source: Rummagene, which extracts columns of genes from supplementary tables. Genes are given as human symbols even where the study used another organism, and not in the table's order.

Column: mmc1.xlsx-proteinGroups-Gene_names
Genes (95): ALB ZNF507 SND1 NPHS1 PRKDC TK1 OTUD7A FANCE KRT5 FAXDC2 PODN FLG2 RANBP3 NDST2 ZNF585B KLKB1 SBSN CKAP5 NIN OSBPL2 KPRP SGPL1 PURB PARS2 DCD ABCF1 PARP1 KRT78 MYO1C SFPQ KRT10 KRT14 KIFC1 KRT79 SPNS3 HSP90AB1 LRRTM4 ARID4A JUP KLK11 PALM RCOR1 GPC1 YES1 MYH15 CAVIN2 NAT10 HRNR TCOF1 EIF5B AZGP1 GRK2 KRT2 TOP1 DIRAS2 NSUN2 UBTF DDX21 FILIP1L DDX27 RMND1 PTX3 SHROOM3 PLCB3 PIP KIF2A FABP5 MFAP1 ABCA10 KRT9 CALML5 PLCB1 EEF2 AP3B1 AKAP6 DSC1 ZNF706 TLR9 CDYL HKDC1 CASP14 MRPL23 PRH1 DSG1 NUCLEOLIN SLC25A46 KRT16 EXD3 KRT17 DIS3L GGA1 ARFGEF1 GFRA1 KRT1 ARNT2
